Gene lists read by software from the paper's tables and supplementary files (Rummagene). Names were converted to human gene symbols, whatever the organism studied; row order is not kept.

Genes (7): BAX, CASP3, CASP8, CASP9, GAPDH, JAK2, STAT3
Column: IJBMS-26-453.nxml--Gene_name
Caption: the housekeeping gene. The primer sequences used in the present study are shown in **Table 1**  Primer sequences used in this study of gene expression analysisCASP8CASP9CASP3STAT3JAK2BAXBCL-2GAPDH

Paper: PMC10008398
